Paper: PMC8403220 (part 2 of 2)
Source: Rummagene, which extracts columns of genes from supplementary tables. Genes are given as human symbols even where the study used another organism, and not in the table's order.

Column: 13238_2021_852_MOESM7_ESM.xlsx-Sheet1-Unnamed_6
Caption: Supplementary material 7 (XLSX 25 kb)
Genes (49): APOH, C1QBP, C4BPB, CD36, CD40LG, CPB2, F10, F12, F13A1, F13B, F2, F2R, F2RL1, F2RL2, F2RL3, F3, F5, F7, F8, F9, FGA, FGB, FGG, GGCX, GNA12, GP1BA, GP1BB, GP5, GP9, HNF4A, ICAM1, ITGA2, ITGB3, KLKB1, KNG1, LMAN1, MMRN1, PABPC4, PARD3, PF4, SELE, SELP, SERPINB2, SERPINC1, SERPINE1, SERPING1, TBXAS1, VCAM1, VWF

Column: 13238_2021_852_MOESM7_ESM.xlsx-Sheet1-Unnamed_7
Caption: Supplementary material 7 (XLSX 25 kb)
Genes (11): A2M, ENTPD1, PLAT, PLAU, PLG, PRCP, PROC, PROS1, PTGIS, TFPI, THBD

Column: 13238_2021_852_MOESM7_ESM.xlsx-Sheet1-Unnamed_8
Caption: Supplementary material 7 (XLSX 25 kb)
Genes (83): ANG, AREG, AXL, BMP2, BMP6, CCL1, CCL13, CCL2, CCL20, CCL25, CCL26, CCL3, CCL7, CD55, CD9, CSF1, CSF2, CSF2RB, CSF3, CXCL1, CXCL11, CXCL12, CXCL2, CXCL3, CXCL5, CXCL6, CXCL8, EREG, ETS2, FAS, FGF2, FGF7, GDF15, GEM, GMFG, HGF, ICAM1, ICAM3, IGF1, IGF2R, IGFBP1, IGFBP2, IGFBP6, IL13, IL15, IL1A, IL1B, IL6, IL6ST, IL7, INHA, INHBA, IQGAP1, ITGA2, ITPKA, JUN, MIF, MMP1, MMP10, MMP12, MMP13, MMP14, MMP2, MMP3, MMP7, MMP9, NGF, PIGF, PLAUR, PTGES, RPS6KA5, SERPINB2, SERPINE1, TGFB1, TIMP1, TIMP2, TNFRSF10C, TNFRSF11B, TNFRSF1A, TNFRSF1B, VEGFA, VEGFC, WNT2

Column: 13238_2021_852_MOESM2_ESM.xlsx-marker_genes-Unnamed_6
Caption: Supplementary material 2 (XLSX 369 kb)
Genes (1804): A2M, ABCA8, ABCA9, ABCB1, ABCC4, ABCC8, ABCC9, ABHD17B, ABI3BP, ABLIM1, ABLIM2, ABLIM3, ABR, ABTB2, ABTB3, ACBD7, ACER2, ACSBG1, ACSL6, ACSS3, ACTA2, ACTN1, ACTN2, ACVR1, ADAM12, ADAM23, ADAM28, ADAMTS10, ADAMTS12, ADAMTS17, ADAMTS3, ADAMTS6, ADAP2, ADARB2, ADCY1, ADCY2, ADCY7, ADCY8, ADGB, ADGRA2, ADGRB3, ADGRE5, ADGRF5, ADGRG6, ADGRL2, ADGRL3, ADGRL4, ADGRV1, ADIRF, ADRA1A, ADTRP, AFAP1, AFAP1L1, AFAP1L2, AFDN, AFF2, AFF3, AGAP1, AGBL4, AGPAT4, AGRN, AGTPBP1, AHCYL1, AHCYL2, AHI1, AHNAK, AIG1, AIM2, AK5, AK9, AKAP12, AKAP13, AKAP6, AKNA, ALDH1A2, ALK, ALPK3, AMMECR1, AMPH, ANGPT1, ANK1, ANK2, ANK3, ANKFN1, ANKRD28, ANKRD33B, ANKRD44, ANKRD55, ANKS1A, ANKS1B, ANLN, ANO2, ANO3, ANO4, ANO5, ANO6, ANOS1, ANTXR1, ANTXR2, ANXA3, AOAH, AOPEP, AOX1, AP1B1, APBB1IP, APBB2, APCDD1, APLP1, APLP2, APOD, APOE, APOL2, AQP4, ARAP2, ARFGEF2, ARFGEF3, ARHGAP10, ARHGAP12, ARHGAP15, ARHGAP18, ARHGAP22, ARHGAP23, ARHGAP24, ARHGAP25, ARHGAP26, ARHGAP28, ARHGAP29, ARHGAP31, ARHGAP4, ARHGAP42, ARHGAP44, ARHGAP45, ARHGAP6, ARHGEF12, ARHGEF17, ARHGEF26, ARHGEF3, ARHGEF6, ARL13B, ARL15, ARMC2, ARMC3, ARMC9, ARNT2, ARPC2, ARPP21, ARRB1, ASAP2, ASB3, ASIC2, ASPA, ASPH, ASTN2, ASXL3, ATCAY, ATG4C, ATL2, ATP10A, ATP13A4, ATP13A5, ATP1A4, ATP2A3, ATP2B1, ATP2B2, ATP2C1, ATP7A, ATP8A1, ATP8A2, ATP8B4, ATRNL1, AXL, AZIN2, B2M, B3GALNT2, B4GALNT3, BAALC, BACE2, BBOX1, BCAM, BCAN, BCAS1, BCL11A, BCL11B, BCL2, BDNF, BGN, BHLHE41, BICC1, BICD1, BIN2, BLNK, BLTP1, BMERB1, BMP2K, BMP5, BMP6, BMP7, BMPER, BMPR1B, BMPR2, BNC2, BRD10, BRINP3, BSG, C10orf90, C1QA, C1QL1, C1QTNF5, C1orf21, C2CD2, C3, C3orf70, C6orf62, C7, C8orf34, CA10, CA12, CA8, CAB39, CAB39L, CACHD1, CACNA1A, CACNA1C, CACNA1D, CACNA1E, CACNA2D1, CACNA2D3, CACNB2, CACNG3, CACNG4, CADM1, CADM2, CADPS2, CALD1, CAMK1D, CAMK2A, CAMK2G, CAMK4, CAP2, CAPZB, CARD11, CARMIL1, CASP8, CBLB, CCBE1, CCDC102B, CCDC141, CCDC146, CCDC148, CCDC30, CCDC40, CCDC60, CCDC69, CCDC85A, CCDC88C, CCM2, CCM2L, CCP110, CCSER1, CD163, CD2, CD244, CD247, CD320, CD34, CD38, CD44, CD53, CD6, CD74, CD83, CD84, CD86, CD96, CDC14A, CDC42BPA, CDH10, CDH11, CDH12, CDH13, CDH18, CDH19, CDH2, CDH20, CDH4, CDH6, CDH8, CDH9, CDHR3, CDK14, CDK19, CDK8, CELF2, CELF4, CEMIP, CEMIP2, CEP104, CEP112, CEP126, CEP128, CEP85, CFAP210, CFAP221, CFAP299, CFAP43, CFAP44, CFAP46, CFAP52, CFAP54, CFAP61, CFAP69, CFAP70, CFAP74, CGNL1, CHD3, CHD5, CHL1, CHN1, CHPT1, CHST11, CHST9, CHSY3, CIMIP6, CIT, CKB, CLASP2, CLCN5, CLDN10, CLDN11, CLDND1, CLEC12A, CLEC2D, CLEC3B, CLIC4, CLIC5, CLIC6, CLINT1, CLIP4, CLMN, CLMP, CLSTN2, CLU, CLVS1, CLVS2, CLYBL, CMIP, CMKLR1, CMTM8, CNDP1, CNKSR2, CNKSR3, CNNM2, CNR1, CNTFR, CNTN1, CNTN2, CNTN3, CNTN4, CNTN5, CNTN6, CNTNAP2, CNTNAP4, CNTNAP5, COBL, COBLL1, COCH, COL11A1, COL12A1, COL14A1, COL1A2, COL25A1, COL27A1, COL3A1, COL4A1, COL4A2, COL4A3, COL4A4, COL4A5, COL5A1, COL5A2, COL5A3, COL6A2, COL9A1, COLEC12, COTL1, CP, CPAMD8, CPE, CPEB1, CPED1, CPNE4, CPNE8, CRACD, CRACDL, CRB1, CREB5, CRIM1, CRISPLD2, CRYBG1, CSF1R, CSGALNACT1, CSMD1, CSMD3, CSPP1, CSRNP3, CST3, CTDSPL, CTNNA2, CTNNA3, CTNNAL1, CTNNB1, CTNND1, CTNND2, CTSC, CTSH, CTSS, CUX2, CX3CR1, CYFIP1, CYP7B1, CYTH3, CYYR1, DAAM2, DAB1, DAB2, DACH1, DAPK1, DCC, DCHS2, DCLK1, DCLK2, DCN, DCX, DDAH1, DDR2, DENND1B, DENND2A, DENND3, DENND4C, DEPTOR, DGKB, DGKG, DGKH, DGKI, DIAPH1, DIAPH2, DIPK2B, DISP1, DIXDC1, DLG1, DLGAP1, DLGAP2, DMD, DNAAF11, DNAH10, DNAH11, DNAH2, DNAH5, DNAH6, DNAH7, DNAH9, DNAI1, DNAI3, DNAI4, DNAI7, DNAJB13, DNAJC1, DNAJC6, DNM1, DOCK1, DOCK11, DOCK2, DOCK3, DOCK5, DOCK6, DOCK8, DOCK9, DOK5, DOK6, DPP10, DPP4, DPP6, DPYD, DPYSL5, DRC1, DRC11, DRC3, DSCAM, DSCAML1, DTHD1, DTNA, DTNBP1, DYNC1I1, EBF1, ECE1, ECT2L, EDIL3, EDNRA, EDNRB, EFCAB6, EFEMP1, EFHC1, EFHC2, EFHD1, EFNA5, EFR3B, EGFL7, EGFLAM, EGFR, ELAPOR2, ELL2, ELMOD1, EMCN, EML4, EML6, ENG, ENO4, ENPP2, ENTPD1, ENTREP1, ENTREP2, EPAS1, EPB41L4A, EPCIP, EPHA3, EPHA4, EPHA5, EPHA6, EPHA7, EPHB1, EPN2, EPS8, ERBB3, ERBB4, ERBIN, ERC2, ERG, ERICH3, ERMN, ERN1, ESYT2, ETNPPL, ETS1, ETV1, ETV5, ETV6, EVL, EXOC6, EXOC6B, EXPH5, EYA1, EYA4, EZR, F3, F5, FA2H, FADS2, FAM107A, FAM124A, FAM135B, FAM13C, FAM149A, FAM184B, FAM20A, FAM227A, FAM81A, FAM81B, FANK1, FARP1, FAT3, FAT4, FBLN1, FBLN5, FBXL13, FBXL7, FCHSD2, FCN3, FCRL6, FERMT1, FERMT2, FEZ1, FGD2, FGD3, FGD4, FGD5, FGD6, FGF12, FGF13, FGF14, FGFR1, FGFR2, FGFR3, FGGY, FHAD1, FHIP1A, FHL5, FHOD3, FIGN, FILIP1, FKBP5, FLI1, FLNB, FLT1, FLVCR2, FMN1, FMN2, FMNL1, FMNL2, FMNL3, FMO3, FN1, FNBP1, FOCAD, FOLH1, FOXN3, FOXP1, FRAS1, FREM1, FREM2, FRMD3, FRMD4A, FRMD5, FRMD6, FRMPD4, FRYL, FSTL4, FSTL5, FUT8, FXYD6, FYB1, FZD6, GAB1, GAB2, GAB3, GABBR1, GABBR2, GABRA1, GABRA2, GABRB1, GABRB2, GABRB3, GABRG1, GABRG2, GABRG3, GAD1, GAD2, GALNT10, GALNT14, GALNT15, GALNT16, GALNT17, GALNT18, GALNTL6, GARNL3, GASK1A, GBE1, GCNT2, GFAP, GFOD1, GFRA1, GIMAP7, GLCCI1, GLI3, GLIS3, GLRA2, GMDS, GNAI1, GNAO1, GNB4, GNG2, GPC5, GPC6, GPCPD1, GPM6A, GPM6B, GPR158, GPR37, GRAMD1B, GRAMD1C, GRAMD2B, GRAP2, GRB2, GRIA1, GRIA2, GRIA3, GRIA4, GRID2, GRIK1, GRIK2, GRIK4, GRIN1, GRIN2A, GRIN2B, GRIN3A, GRIP1, GRIP2, GRK4, GRK5, GRM1, GRM3, GRM5, GRM7, GRM8, GSG1L, GSN, GUCY1A1, GUCY1A2, GUCY1B1, GULP1, GZMK, HACL1, HAPLN2, HCK, HCN1, HDAC9, HECTD2, HECW1, HECW2, HEG1, HERC1, HERPUD1, HEY2, HHAT, HHIP, HIGD1B, HIP1, HIPK2, HLA-E, HLCS, HLF, HMCN1, HOMER1, HOOK1, HOPX, HPGDS, HPS3, HS3ST4, HS6ST3, HSP90AA1, HSPA12A, HSPA12B, HTR2C, HTRA1, HYCC1, HYDIN, ICA1, IFI16, IFI27, IFNGR1, IFNGR2, IFT122, IFT54, IFT56, IFT74, IGF1R, IGF2BP2, IGF2R, IGFBP5, IGFBP7, IGSF11, IGSF21, IKBKB, IKZF1, IKZF2, IKZF3, IL12RB2, IL13RA1, IL18, IL1R1, IL1RAP, IL1RAPL1, IL1RAPL2, IL6R, IL7R, INPP4B, INPP5D, INSR, INTU, IPCEF1, IQCJ-SCHIP1, IQGAP2, IRAG1, IRAK3, IRF8, ISYNA1, ITGA1, ITGA2, ITGA4, ITGA6, ITGA8, ITGAM, ITGB4, ITGB5, ITIH5, ITK, ITM2A, ITPKB, ITPR1, JAG1, JAK2, JAKMIP1, JAM2, JCAD, JHY, JPH1, KALRN, KANK1, KANK2, KANK3, KANK4, KAT2B, KATNAL2, KAZN, KCNB2, KCNC2, KCND2, KCND3, KCNH1, KCNH5, KCNH7, KCNH8, KCNIP1, KCNIP4, KCNJ3, KCNJ6, KCNK10, KCNK13, KCNK2, KCNMA1, KCNMB4, KCNN2, KCNQ3, KCNQ5, KCNT2, KCTD16, KCTD8, KDM7A, KHDRBS2, KHDRBS3, KIAA1217, KIAA1549, KIAA1549L, KIAA1671, KIAA1958, KIAA2012, KIF13A, KIF13B, KIF1B, KIF26B, KIF27, KIF6, KIRREL1, KIRREL3, KL, KLHL2, KLHL23, KLHL29, KLHL32, KLHL4, KLHL5, KLRB1, KLRC1, KLRK1, KSR1, KSR2, KYNU, L3MBTL4, LAMA1, LAMA2, LAMA3, LAMA4, LAMB1, LAMC1, LAMC3, LANCL1, LAPTM5, LARGE1, LAT, LCP1, LCP2, LDB2, LDB3, LDLRAD3, LDLRAD4, LEF1, LEPR, LGI1, LGI4, LGMN, LHB, LHFPL2, LHFPL3, LHFPL6, LIFR, LIMCH1, LIMS2, LIN7A, LMBR1, LMCD1, LMNTD1, LMO3, LMO7, LMOD1, LMX1A, LNX1, LPAR1, LPGAT1, LPIN2, LPP, LRCH1, LRFN5, LRIG1, LRMDA, LRP1, LRP11, LRP1B, LRRC1, LRRC9, LRRIQ1, LRRK1, LRRK2, LRRTM3, LRRTM4, LSAMP, LTBP1, LUZP2, LY86, LYN, LZTS1, MACROD2, MAG, MAGI1, MAGI2, MAGI3, MAL, MALRD1, MAMDC2, MAML3, MAN1A1, MAN1C1, MAN2A1, MAN2B1, MANBA, MAOB, MAP1B, MAP2, MAP3K15, MAP3K19, MAP3K20, MAP3K5, MAP4K5, MAP7, MAPK10, MAPK4, MAPRE2, MARK1, MAST1, MAST4, MBNL1, MBNL2, MBOAT2, MBP, MCC, MCF2L, MCF2L2, MCOLN2, MCTP1, MCU, MDFIC, MDGA2, MECOM, MED12L, MED13L, MEF2A, MEF2C, MEGF10, MEGF11, MEGF9, MEIS2, MERTK, MFGE8, MFHAS1, MGAT5, MGLL, MIPOL1, MKNK1, MLC1, MLF1, MLIP, MMD2, MMP16, MN1, MNDA, MOBP, MOG, MOK, MOXD1, MPDZ, MPP7, MPPED2, MRAS, MRC1, MRC2, MRTFB, MS4A7, MSANTD3-TMEFF1, MSI2, MSR1, MSRA, MSRB3, MT3, MTHFD1L, MTMR2, MTSS1, MTUS2, MXI1, MYBPC1, MYCBP2, MYH11, MYH7B, MYH9, MYLK, MYO10, MYO16, MYO1B, MYO1D, MYO5A, MYOF, MYRF, MYRIP, NAALADL2, NALCN, NAMPT, NAV2, NAV3, NBEA, NBEAL1, NBL1, NCAM1, NCAM2, NCKAP1L, NCOR2, NDRG1, NDRG2, NEBL, NECAB1, NECTIN2, NEDD9, NEGR1, NEK11, NEK6, NELL1, NELL2, NEO1, NET1, NETO1, NETO2, NFASC, NFAT5, NFATC2, NFIB, NGEF, NHS, NHSL1, NHSL2, NID1, NKAIN2, NKAIN3, NKAIN4, NKD1, NKD2, NLGN1, NLGN4X, NLRC5, NME9, NMNAT2, NNAT, NOL4, NOS1, NOSTRIN, NOTCH3, NOVA1, NPAS2, NPAS3, NPHP1, NPNT, NPY1R, NR2F1, NR2F2, NR3C2, NR4A1, NRCAM, NRG1, NRG3, NRP1, NRROS, NRXN1, NRXN3, NTM, NTN1, NTNG1, NTRK2, NTRK3, NWD1, NWD2, NXN, NXPH1, NYAP2, OCA2, OCLN, ODAD2, OGN, OLFM2, OLFM3, OLR1, OPALIN, OPCML, OPHN1, OPRM1, OSBP2, OSBPL10, OSBPL11, OSBPL6, OSMR, OTOF, OTUD7A, OTUD7B, OTULINL, OTX2, OXR1, P2RY13, P3H2, PACRG, PACS1, PACSIN2, PAG1, PAK5, PALD1, PALM, PALM2AKAP2, PAM, PAMR1, PAPPA, PAPSS2, PARD3, PARD3B, PARM1, PARP14, PARP8, PARVA, PAWR, PCBP3, PCCA, PCDH15, PCDH7, PCDH9, PCDHAC2, PCLO, PCNX2, PCNX4, PCP4, PCSK2, PCSK5, PDE10A, PDE1A, PDE3A, PDE3B, PDE4B, PDE4D, PDE5A, PDE7A, PDE7B, PDE8A, PDGFD, PDGFRA, PDGFRB, PDK4, PDLIM5, PDZRN3, PDZRN4, PECAM1, PEX5L, PGAP1, PGBD5, PGM5, PHACTR1, PHACTR2, PHACTR3, PHKA1, PHLDB1, PHLDB2, PHLDB3, PHLPP1, PHYHIPL, PICALM, PID1, PIK3AP1, PIK3CD, PIK3R5, PIP4K2A, PIP5K1B, PIPOX, PITPNC1, PKP2, PKP4, PLA2G4A, PLA2R1, PLAAT1, PLAAT3, PLAC8, PLAT, PLCB1, PLCB2, PLCB4, PLCE1, PLCG2, PLCH1, PLCL1, PLCL2, PLCXD3, PLD1, PLD5, PLEKHA5, PLEKHA7, PLEKHB1, PLEKHG2, PLEKHG4B, PLEKHH1, PLLP, PLP1, PLPP4, PLPPR1, PLPPR4, PLSCR4, PLXDC1, PLXDC2, PLXNA4, PMEPA1, PODXL, POLR2F, POU6F2, PPARGC1A, PPFIA2, PPFIBP1, PPIL6, PPM1H, PPM1L, PPP1R12A, PPP1R16B, PPP1R1B, PPP1R3C, PPP1R42, PPP1R9A, PPP2R2B, PPP3CA, PRCP, PRDM16, PREX2, PRICKLE1, PRICKLE2, PRKAG2, PRKCB, PRKCE, PRKCQ, PRKG1, PRLR, PROM1, PROS1, PRR16, PRTG, PRUNE2, PSD2, PSD3, PSMA1, PTCHD4, PTEN, PTH1R, PTK2, PTN, PTPDC1, PTPN12, PTPN13, PTPN14, PTPN22, PTPRB, PTPRC, PTPRD, PTPRG, PTPRK, PTPRM, PTPRN2, PTPRO, PTPRR, PTPRT, PTPRZ1, PYHIN1, QDPR, R3HDM1, RAB11FIP1, RAB11FIP4, RAB31, RAB3C, RAB3IP, RABGAP1L, RALGAPA1, RALYL, RAMP3, RANBP3L, RAP1GAP2, RAPGEF1, RAPGEF4, RAPGEF5, RARB, RASGEF1C, RASGRF2, RASGRP1, RASL10A, RASL12, RASSF1, RBFOX1, RBFOX2, RBM20, RBM47, RBMS1, RBMS2, RBMS3, RBPMS, RCAN2, RCN1, RCSD1, RECK, RELN, RERG, RERGL, RESF1, RETREG1, REV3L, RFTN1, RFX2, RFX3, RFX4, RGCC, RGS1, RGS10, RGS12, RGS20, RGS22, RGS5, RGS6, RGS7, RGS7BP, RGS9, RHBDF2, RHOBTB1, RHOJ, RIBC2, RIF1, RIMBP2, RIMS1, RIMS2, RIN3, RIPOR2, RIPOR3, RIT2, RNASET2, RNF144B, RNF220, ROBO1, ROBO2, ROR1, ROR2, RORA, RORB, RPH3A, RPH3AL, RPS6KA2, RPS6KA3, RRAS2, RTN4, RTTN, RUBCNL, RUNDC3B, RUNX1, RUNX1T1, RUNX2, RUNX3, RXFP1, RYBP, RYR2, RYR3, SAMD3, SAMD4A, SAMD5, SAMHD1, SAMSN1, SASH1, SAT1, SATB2, SCAI, SCD5, SCMH1, SCML4, SCN1A, SCN1B, SCN2A, SCN3A, SCN8A, SDC2, SDC4, SDCBP, SDK1, SEC14L5, SECISBP2L, SEMA3C, SEMA5A, SERPING1, SERPINI1, SESN3, SEZ6L, SFMBT2, SFXN5, SGCD, SGCZ, SGIP1, SGK1, SGMS1, SGPP2, SGSM1, SH2B3, SH2D1A, SH3BGRL, SH3D19, SH3GL2, SH3GL3, SH3KBP1, SH3RF1, SH3RF3, SH3TC2, SHANK2, SHC3, SHISA6, SHISA9, SHROOM2, SHROOM3, SHROOM4, SHTN1, SIK2, SIK3, SIPA1L2, SIRPG, SKAP1, SKAP2, SKI, SLA, SLA2, SLAIN1, SLC11A1, SLC12A2, SLC13A4, SLC14A1, SLC15A2, SLC16A10, SLC16A14, SLC16A2, SLC18B1, SLC19A1, SLC19A3, SLC1A1, SLC1A2, SLC1A3, SLC20A2, SLC22A17, SLC22A2, SLC22A23, SLC22A3, SLC22A8, SLC24A2, SLC24A4, SLC25A13, SLC25A18, SLC25A37, SLC2A1, SLC2A12, SLC2A13, SLC2A5, SLC30A10, SLC35F1, SLC35F3, SLC35F4, SLC37A2, SLC38A1, SLC38A11, SLC38A5, SLC39A10, SLC39A12, SLC39A8, SLC44A1, SLC44A5, SLC47A1, SLC4A10, SLC4A4, SLC4A7, SLC5A11, SLC5A5, SLC6A1, SLC6A12, SLC6A13, SLC6A20, SLC7A1, SLC7A11, SLC7A5, SLC7A9, SLC8A1, SLC9A9, SLCO1A2, SLCO1B1, SLCO1C1, SLCO2A1, SLCO2B1, SLCO3A1, SLFN12L, SLIT1, SLIT3, SMAD6, SMAP2, SMIM35, SMOC1, SMOC2, SNAP25, SNAP91, SNED1, SNRK, SNTA1, SNTB1, SNTB2, SNTG1, SNX29, SORBS1, SORBS2, SORCS1, SORCS2, SORCS3, SORL1, SOX5, SOX6, SP100, SP110, SP140, SPAG1, SPAG16, SPAG17, SPAG6, SPARC, SPARCL1, SPATA17, SPATS2L, SPEF2, SPHKAP, SPIRE1, SPMIP2, SPOCK1, SPOCK3, SPON1, SPTAN1, SPTBN1, SPTBN4, SRCIN1, SRGAP1, SRGN, SRRM4, SSBP2, SSH1, SSH2, SSX2IP, ST18, ST3GAL1, ST6GAL1, ST6GAL2, ST6GALNAC3, ST6GALNAC5, ST8SIA1, ST8SIA2, ST8SIA4, STAB1, STAT4, STIM1, STIM2, STK10, STK17A, STK17B, STK32A, STK39, STMN4, STOM, STON2, STX7, STXBP1, STXBP5L, STXBP6, SULF1, SULF2, SULT1C4, SUSD5, SUSD6, SV2B, SVOP, SYBU, SYK, SYN2, SYN3, SYNDIG1, SYNE1, SYNE2, SYNJ1, SYNJ2, SYNPO2, SYNPR, SYT1, SYT10, SYT9, SYTL3, TACC1, TAFA1, TAFA2, TAGLN, TANC1, TANC2, TARS3, TBC1D1, TBC1D14, TBC1D19, TBC1D4, TBC1D9, TBX18, TBXAS1, TCF7L1, TEAD1, TEC, TEK, TENM1, TENM2, TENM3, TENM4, TESC, TESK2, TF, TFPI, TFRC, TG, TGFB1, TGFB2, TGFBR1, TGFBR2, TGFBR3, TGM2, THEMIS, THRB, THSD1, THSD4, THSD7A, THSD7B, TIAM1, TIMP3, TIPE3, TLE1, TLN2, TLR4, TMC7, TMCC3, TMEFF2, TMEM108, TMEM131L, TMEM132B, TMEM132C, TMEM132D, TMEM156, TMEM178B, TMEM232, TMEM44, TMEM59L, TMEM67, TMIGD3, TMTC1, TMTC2, TNC, TNFAIP8, TNFRSF1B, TNFRSF21, TNFSF10, TNFSF4, TNIK, TNK2, TNR, TNRC18, TNS1, TNS2, TOX, TP53BP2, TP63, TPCN1, TPD52L1, TPK1, TPM1, TRAF3IP3, TRHDE, TRIM2, TRIM22, TRIM24, TRIM9, TRMT9B, TRPC3, TRPC4, TRPM1, TRPM3, TRPM6, TRPS1, TRPV4, TSC22D1, TSHZ2, TSHZ3, TSPAN5, TSPAN7, TTC28, TTC29, TTC39C, TTLL11, TTLL7, TTLL9, TTN, TTR, TTYH1, TTYH2, TUT7, UACA, UBAC2, UBASH3B, UCHL1, UGGT2, UGT8, UNC13C, UNC5C, UNC5D, UNC79, UNC80, USP15, USP53, USP54, UST, UTRN, VAT1L, VAV1, VAV3, VCAN, VIT, VSIR, VWA2, VWA3A, VWA3B, VWC2, VWC2L, VWF, WASF1, WDFY4, WDR49, WDR86, WIF1, WNK2, WSCD1, WWC1, WWC2, WWTR1, XKR4, XKR6, XYLT1, YAP1, ZAP70, ZBBX, ZBTB46, ZBTB7C, ZC3HAV1, ZDBF2, ZDHHC14, ZDHHC20, ZEB1, ZFHX4, ZFP36L1, ZFP36L2, ZFPM2, ZHX3, ZIC1, ZKSCAN1, ZMAT4, ZNF366, ZNF385B, ZNF385D, ZNF423, ZNF462, ZNF521, ZNF536, ZNF804A, ZNF804B, ZNF827, ZNRF3, ZSWIM5

Column: 13238_2021_852_MOESM2_ESM.xlsx-TFs_of_marker_genes-Unnamed_1
Caption: Supplementary material 2 (XLSX 369 kb)
Genes (42): BCL11A, BHLHE41, CPEB1, CREB5, CTNNB1, CUX2, ERG, ETS1, ETV5, ETV6, FLI1, FOXN3, FOXP1, GLIS3, IKZF1, IKZF3, IRF8, LEF1, MECOM, MEF2C, MEIS2, MXI1, NFAT5, NFIB, NR2F1, NR2F2, OTX2, RARB, RFX2, RORA, RORB, RUNX1, RUNX2, RUNX3, SOX5, SOX6, TCF7L1, TEAD1, TF, THRB, ZEB1, ZMAT4

Column: 13238_2021_852_MOESM2_ESM.xlsx-TFs_of_marker_genes-Unnamed_2
Caption: Supplementary material 2 (XLSX 369 kb)
Genes (1171): A2M, ABCB1, ABCC4, ABCC9, ABLIM1, ABLIM3, ABR, ABTB2, ABTB3, ACSBG1, ACSS3, ACTN1, ACVR1, ADAM23, ADAM28, ADAMTS10, ADAMTS6, ADAP2, ADARB2, ADCY2, ADCY7, AFF2, AFF3, AGBL4, AGPAT4, AGTPBP1, AHCYL1, AHCYL2, AHNAK, AIG1, AIM2, AKAP12, AKAP13, AKNA, ALK, AMMECR1, ANGPT1, ANK2, ANK3, ANKFN1, ANKRD44, ANKS1A, ANKS1B, ANO2, ANO4, ANTXR1, ANTXR2, ANXA3, AOAH, AOPEP, AP1B1, APBB1IP, APBB2, APCDD1, APLP2, APOL2, AQP4, ARAP2, ARHGAP10, ARHGAP12, ARHGAP15, ARHGAP22, ARHGAP24, ARHGAP25, ARHGAP26, ARHGAP29, ARHGAP31, ARHGAP4, ARHGAP6, ARHGEF12, ARHGEF17, ARHGEF26, ARHGEF3, ARHGEF6, ARL15, ARMC2, ARMC3, ARMC9, ARNT2, ARPC2, ARPP21, ARRB1, ASAP2, ASPA, ASPH, ASTN2, ATG4C, ATL2, ATP10A, ATP2A3, ATP2B2, ATP2C1, ATP7A, ATP8B4, AXL, B2M, B3GALNT2, BAALC, BACE2, BCAM, BCL11A, BCL11B, BCL2, BGN, BHLHE41, BICC1, BICD1, BIN2, BLNK, BLTP1, BMERB1, BMP2K, BMP5, BMP6, BMP7, BMPER, BMPR1B, BMPR2, BNC2, C1QA, C1QTNF5, C1orf21, C3, C6orf62, C7, C8orf34, CA10, CA12, CAB39, CAB39L, CACHD1, CACNA1A, CACNA1D, CACNA2D1, CACNA2D3, CACNB2, CADM1, CADPS2, CALD1, CAMK1D, CAMK2G, CAMK4, CAPZB, CARD11, CASP8, CBLB, CCBE1, CCDC141, CCDC146, CCDC30, CCDC40, CCDC60, CCDC69, CCDC85A, CCDC88C, CCM2, CD163, CD2, CD244, CD247, CD320, CD44, CD53, CD6, CD74, CD83, CD84, CD86, CD96, CDC14A, CDH11, CDH12, CDH13, CDH19, CDH6, CDH8, CDH9, CDHR3, CDK14, CDK19, CDK8, CELF2, CELF4, CGNL1, CHD3, CHL1, CHST11, CHST9, CIMIP6, CLASP2, CLCN5, CLDN10, CLDN11, CLEC12A, CLEC2D, CLIC4, CLIC5, CLINT1, CLIP4, CLMN, CLU, CLVS2, CMIP, CMKLR1, CNKSR2, CNKSR3, CNTFR, CNTN1, CNTN2, CNTN4, CNTN5, CNTNAP2, CNTNAP4, CNTNAP5, COBLL1, COCH, COL14A1, COL3A1, COL4A2, COL5A1, COL5A2, COL5A3, COLEC12, COTL1, CPE, CPEB1, CPNE8, CRB1, CREB5, CRIM1, CSF1R, CSGALNACT1, CSMD1, CSMD3, CSPP1, CSRNP3, CTNNA2, CTNNA3, CTNNB1, CTNND1, CTNND2, CTSC, CTSH, CTSS, CUX2, CX3CR1, CYFIP1, CYP7B1, CYTH3, CYYR1, DAB1, DAB2, DACH1, DAPK1, DCC, DCHS2, DCLK1, DCLK2, DCN, DCX, DDR2, DENND1B, DENND2A, DENND3, DENND4C, DGKB, DGKG, DGKH, DIAPH1, DIAPH2, DIPK2B, DIXDC1, DLGAP1, DMD, DNAAF11, DNAH10, DNAH11, DNAH2, DNAH5, DNAH6, DNAH7, DNAH9, DNAI1, DNAI3, DNAI7, DNAJB13, DNAJC1, DOCK1, DOCK11, DOCK2, DOCK3, DOCK5, DOCK6, DOCK8, DOCK9, DOK6, DPP10, DPP4, DPP6, DRC11, DSCAM, DSCAML1, DTNA, DTNBP1, DYNC1I1, EBF1, ECE1, ECT2L, EDIL3, EDNRA, EDNRB, EFCAB6, EFEMP1, EFHC1, EFHC2, EFHD1, EFNA5, EGFL7, EGFLAM, EGFR, ELAPOR2, ELL2, EMCN, EML4, ENG, ENTPD1, ENTREP1, ENTREP2, EPAS1, EPB41L4A, EPCIP, EPHA3, EPHA4, EPHA6, EPHB1, EPS8, ERBB4, ERG, ERN1, ETS1, ETV1, ETV5, ETV6, EVL, EXOC6, EXPH5, EYA1, F3, FADS2, FAM107A, FAM13C, FAM149A, FAM20A, FAM81B, FANK1, FARP1, FAT4, FBLN1, FBXL13, FBXL7, FCHSD2, FCRL6, FERMT2, FEZ1, FGD2, FGD3, FGD4, FGD5, FGD6, FGF13, FGF14, FGFR1, FGFR2, FGFR3, FGGY, FHAD1, FHL5, FIGN, FILIP1, FKBP5, FLI1, FLNB, FLT1, FLVCR2, FMN1, FMN2, FMNL1, FMNL3, FMO3, FN1, FOXN3, FOXP1, FRAS1, FREM1, FREM2, FRMD4A, FRMD5, FRMD6, FSTL4, FSTL5, FUT8, FZD6, GAB1, GAB2, GAB3, GABRA1, GABRA2, GABRB1, GABRB3, GABRG1, GAD2, GALNT10, GCNT2, GIMAP7, GLCCI1, GLI3, GLIS3, GNAI1, GNAO1, GNB4, GNG2, GPC5, GPC6, GPM6A, GPM6B, GPR37, GRAMD1B, GRAP2, GRB2, GRIA3, GRIA4, GRIK2, GRIN2B, GRIN3A, GRK4, GRK5, GRM3, GRM5, GRM7, GRM8, GSN, GUCY1A2, GULP1, GZMK, HACL1, HCK, HDAC9, HECW2, HEG1, HERC1, HEY2, HHIP, HIGD1B, HIP1, HLCS, HLF, HMCN1, HOPX, HPGDS, HPS3, HSP90AA1, HSPA12A, HSPA12B, HTRA1, HYDIN, ICA1, IFI16, IFI27, IFNGR1, IFNGR2, IFT122, IFT54, IFT56, IFT74, IGF1R, IGF2BP2, IGFBP5, IGFBP7, IKBKB, IKZF1, IKZF2, IKZF3, IL12RB2, IL13RA1, IL18, IL1R1, IL1RAPL1, IL1RAPL2, IL6R, IL7R, INPP4B, INPP5D, IPCEF1, IQGAP2, IRAG1, IRAK3, IRF8, ISYNA1, ITGA1, ITGA4, ITGA6, ITGA8, ITGAM, ITGB5, ITIH5, ITK, ITPR1, JAK2, JAM2, JPH1, KALRN, KANK1, KANK2, KATNAL2, KCNB2, KCND2, KCND3, KCNH5, KCNH7, KCNIP4, KCNJ3, KCNJ6, KCNK10, KCNK13, KCNN2, KCNQ3, KCNQ5, KCNT2, KCTD8, KHDRBS2, KIAA1671, KIAA1958, KIF13A, KIF1B, KIF26B, KIF27, KL, KLHL4, KLHL5, KLRB1, KLRC1, KLRK1, KSR1, KYNU, LAMA2, LAMA3, LAMA4, LAMB1, LAMC1, LAMC3, LANCL1, LAPTM5, LAT, LCP1, LCP2, LDB2, LDB3, LDLRAD3, LEF1, LEPR, LGI1, LGMN, LHB, LHFPL2, LIFR, LIMCH1, LIMS2, LIN7A, LMCD1, LMO7, LMOD1, LMX1A, LNX1, LPAR1, LPIN2, LPP, LRCH1, LRFN5, LRIG1, LRP1, LRP11, LRRC1, LRRIQ1, LRRK1, LRRK2, LSAMP, LTBP1, LUZP2, LY86, LYN, LZTS1, MACROD2, MAGI2, MAGI3, MAL, MAMDC2, MAML3, MAN1A1, MAN1C1, MAN2B1, MANBA, MAOB, MAP3K15, MAP3K5, MAP4K5, MAP7, MAPK10, MAPK4, MAPRE2, MARCHF4, MAST4, MBNL1, MBNL2, MBOAT2, MCC, MCF2L, MCOLN2, MCTP1, MDFIC, MECOM, MED13L, MEF2A, MEF2C, MEGF10, MEGF9, MEIS2, MERTK, MFHAS1, MGAT5, MGLL, MKNK1, MLC1, MLF1, MMP16, MNDA, MOXD1, MPP7, MPPED2, MRC2, MS4A7, MSI2, MSR1, MSRA, MSRB3, MTHFD1L, MTSS1, MTUS2, MXI1, MYBPC1, MYH11, MYLK, MYO10, MYO16, MYO1B, MYRIP, NALCN, NAV2, NAV3, NBL1, NCAM1, NCKAP1L, NDRG1, NDRG2, NEBL, NEDD9, NEK11, NEK6, NELL2, NFAT5, NFATC2, NFIB, NHS, NHSL1, NKAIN2, NKAIN3, NKD1, NLGN1, NNAT, NOL4, NOS1, NOSTRIN, NOVA1, NPAS2, NPAS3, NPHP1, NR2F2, NRCAM, NRG1, NRG3, NRP1, NRXN1, NTM, NTNG1, NTRK2, NWD1, NXN, NXPH1, OCA2, OCLN, ODAD2, OLFM2, OLFM3, OLR1, OPCML, OPRM1, OSBPL11, OSBPL6, OTUD7A, OTUD7B, OXR1, P2RY13, PACRG, PACS1, PACSIN2, PAG1, PAM, PAMR1, PAPPA, PAPSS2, PARD3, PARD3B, PARP14, PARP8, PARVA, PCDH15, PCDH7, PCDH9, PCDHAC2, PCSK2, PCSK5, PDE10A, PDE1A, PDE3A, PDE3B, PDE4B, PDE4D, PDE5A, PDE7A, PDE7B, PDE8A, PDGFD, PDGFRA, PDGFRB, PDLIM5, PDZRN3, PDZRN4, PGM5, PHACTR2, PHACTR3, PHLDB1, PHLDB2, PHLDB3, PHYHIPL, PICALM, PID1, PIK3AP1, PIK3CD, PIK3R5, PIP4K2A, PIP5K1B, PIPOX, PITPNC1, PLA2G4A, PLA2R1, PLAC8, PLAT, PLCB1, PLCB2, PLCB4, PLCE1, PLCG2, PLCH1, PLCL1, PLCL2, PLCXD3, PLD1, PLD5, PLEKHA5, PLEKHA7, PLEKHB1, PLP1, PLSCR4, PLXDC1, PLXDC2, PLXNA4, PMEPA1, PODXL, PPARGC1A, PPFIA2, PPFIBP1, PPIL6, PPM1H, PPP1R12A, PPP1R1B, PPP1R3C, PPP1R9A, PPP2R2B, PRCP, PRDM16, PREX2, PRICKLE2, PRKAG2, PRKCB, PRKCE, PRKCQ, PRKG1, PROM1, PRR16, PRTG, PRUNE2, PSD2, PSD3, PSMA1, PTH1R, PTPDC1, PTPN12, PTPN13, PTPN14, PTPN22, PTPRB, PTPRC, PTPRG, PTPRK, PTPRM, PTPRO, PTPRZ1, PYHIN1, RAB31, RABGAP1L, RALGAPA1, RALYL, RANBP3L, RAPGEF1, RAPGEF4, RAPGEF5, RARB, RASGRF2, RASGRP1, RASL10A, RASL12, RASSF1, RBFOX2, RBM20, RBM47, RBMS1, RBMS2, RBMS3, RCN1, RCSD1, RECK, RELN, RERG, RFTN1, RFX2, RFX4, RGS1, RGS10, RGS20, RGS22, RGS5, RGS6, RGS7, RGS7BP, RHBDF2, RHOBTB1, RHOJ, RIBC2, RIMS1, RIN3, RNASET2, RNF144B, ROBO1, RORA, RORB, RPH3A, RPH3AL, RPS6KA2, RPS6KA3, RRAS2, RTN4, RTTN, RUNDC3B, RUNX1, RUNX1T1, RUNX2, RUNX3, SAMD3, SAMD5, SAMHD1, SAMSN1, SASH1, SAT1, SATB2, SCD5, SCMH1, SCML4, SCN1A, SCN3A, SDC2, SDC4, SDCBP, SDK1, SEMA3C, SEPTIN6, SEPTIN7, SEPTIN9, SERPING1, SERPINI1, SESN3, SFMBT2, SGCZ, SGIP1, SGK1, SGMS1, SH2B3, SH2D1A, SH3BGRL, SH3D19, SH3KBP1, SH3RF1, SH3RF3, SHANK2, SHROOM3, SHROOM4, SIK3, SIPA1L2, SIRPG, SKAP1, SKAP2, SKI, SLA, SLA2, SLAIN1, SLC11A1, SLC12A2, SLC14A1, SLC15A2, SLC16A14, SLC16A2, SLC19A3, SLC1A1, SLC1A2, SLC1A3, SLC20A2, SLC22A17, SLC22A23, SLC22A8, SLC24A2, SLC24A4, SLC25A13, SLC25A18, SLC25A37, SLC2A1, SLC2A13, SLC2A5, SLC35F1, SLC37A2, SLC38A1, SLC38A11, SLC38A5, SLC39A10, SLC39A8, SLC44A1, SLC4A10, SLC4A7, SLC6A1, SLC6A12, SLC6A13, SLC7A1, SLC7A11, SLC7A9, SLC8A1, SLC9A9, SLCO1A2, SLCO1B1, SLCO1C1, SLCO2A1, SLCO2B1, SLCO3A1, SLFN12L, SLIT3, SMAD6, SMAP2, SMOC2, SNAP25, SNTB1, SNTB2, SNX29, SORBS1, SORBS2, SORCS1, SORL1, SOX5, SOX6, SP100, SP110, SP140, SPAG1, SPAG16, SPAG17, SPAG6, SPARC, SPARCL1, SPATA17, SPEF2, SPOCK3, SPON1, SPTAN1, SPTBN1, SRGAP1, SRGN, SSBP2, SSH1, SSH2, ST6GAL1, ST6GALNAC3, ST6GALNAC5, ST8SIA1, ST8SIA4, STAB1, STAT4, STIM1, STK10, STK17B, STK32A, STMN4, STOM, STX7, STXBP5L, STXBP6, SULF1, SYBU, SYK, SYN2, SYNE1, SYNE2, SYNJ1, SYT1, SYT10, SYT9, SYTL3, TACC1, TAFA1, TAGLN, TANC1, TBC1D1, TBC1D14, TBC1D4, TBC1D9, TBXAS1, TCF7L1, TEAD1, TEC, TEK, TESC, TESK2, TFPI, TG, TGFB1, TGFB2, TGFBR1, TGFBR2, TGFBR3, TGM2, THEMIS, THRB, THSD1, THSD4, TIAM1, TIMP3, TIPE3, TLE1, TLN2, TLR4, TMCC3, TMEFF2, TMEM108, TMEM132C, TMEM156, TMEM232, TMEM67, TMTC1, TMTC2, TNC, TNFAIP8, TNFRSF1B, TNFRSF21, TNFSF4, TNIK, TNR, TNRC18, TNS1, TOX, TP53BP2, TP63, TPD52L1, TPM1, TRAF3IP3, TRIM22, TRIM24, TRPC3, TRPC4, TRPM1, TRPM3, TRPM6, TRPS1, TRPV4, TSHZ2, TSHZ3, TSPAN5, TSPAN7, TTC29, TTC39C, TTLL7, TTLL9, TTN, TTR, TTYH1, UACA, UBAC2, UBASH3B, UGT8, UNC13C, UNC5C, UNC5D, USP15, USP53, UST, UTRN, VAT1L, VAV1, VAV3, VCAN, VIT, VWA3A, VWA3B, VWF, WDFY4, WDR49, WDR86, WIF1, WNK2, WWC1, WWC2, WWTR1, XKR4, YAP1, ZAP70, ZBBX, ZBTB7C, ZC3HAV1, ZDBF2, ZDHHC14, ZDHHC20, ZEB1, ZFHX4, ZFP36L1, ZFP36L2, ZFPM2, ZHX3, ZIC1, ZMAT4, ZNF366, ZNF385B, ZNF423, ZNF462, ZNF521, ZNF536, ZNF804B, ZNRF3, ZSWIM5
